Source: Rummagene, which extracts columns of genes from supplementary tables. Genes are given as human symbols even where the study used another organism, and not in the table's order.

Genes (119): ADA, FEN1, SRSF12, AURKC, DDX23, HSPE1, MCM5, BCKDHB, LRR1, SRSF4, CLK3, PLP2, MCM7, RPS19, MCM6, UBA1, HDAC1, MCM4, RPA3, PRPF6, MORN1, CUL1, DLC1, OAT, GCG, SF3B3, SF3A1, KIF11, MCM2, ADA2, MDH2, GMPS, TEP1, SF1, CDT1, PLAA, RAB6A, VPS4A, U2AF1, UBA2, THOC2, MCM3, KAT2A, RPA1, WIPI1, SRP54, NOP58, ATXN3, PCNA, USP39, PARK7, ORC5, SNRNP200, APP, EIF5A, UNG, PRPF3, PDXK, VPS35, SEC13, CETN2, AHSA1, AURKA, AK2, MAS1, HMGB2, ADSS2, HMGB4, PRPF4, NPLOC4, CNOT1, RPS27, CETN1, SNRPD2, UBE4B, GAK, RPS21, SUB1, PEPC, ORC4, TMEM171, UBC, U2AF2, PRMT1, CNOT9, NSF, POLR2A, AK1, MAPK1, PMS1, ORC2, SNRPD1, PSMD14, HSPD1, RFC5, SKP1, NFYB, PSMC2, SHOC2, LSM3, CHD1, NEK4, ORC1, DDX5, NEK1, CDC6, CNOT2, SF3B1, SHPRH, USP13, SUPT5H, SRPK1, ORC3, DKC1, DBT, PRPF8, SMARCA1, VPS29, PRPF19
Column: elife-56474-supp4.xlsx-Sheet1-Name; elife-56474-fig4-data3.xlsx-Panel_B-Unnamed_1; elife-56474-fig4-data3.xlsx-Panel_B-Unnamed_10
Caption: 60 sec pa and CRK5-GFP (at 6 and 15 min pa) identified 234 proteins (**Supplementary file 4**)  Spectral count values of proteins identified in co-immunoprecipitates by mass-spectrometry

Paper: PMC7308089
